Source: Rummagene, which extracts columns of genes from supplementary tables. Genes are given as human symbols even where the study used another organism, and not in the table's order.

Genes (42): ACADS, ACSL1, ADH6, ADH5, ACOX3, ECI1, ACAT1, ALDH7A1, ACSL6, ACSL3, ALDH1B1, ALDH2, ACSL4, ADH7, ACADSB, ACADM, ADH1A, ADH4, ACAA2, ACAA1, HADHA, CPT2, CPT1C, HADH, ACADL, EHHADH, ALDH9A1, ECI2, ACADVL, ACOX1, CPT1A, GCDH, ADH1B, ACSL5, HADHB, ACSBG1, ADH1C, ECHS1, ACSBG2, ACAT2, CPT1B, ALDH3A2
Column: Table1.xlsx-42-gene_set-Gene_symbol

Paper: PMC13590337
